Paper: PMC12260510
Source: Rummagene, which extracts columns of genes from supplementary tables. Genes are given as human symbols even where the study used another organism, and not in the table's order.

Column: ccr-24-3833_supplementary_tables1_suppts1.xlsx-Table_2_-_kinomescan-Unnamed_2
Genes (359): LTK, CDK11B, PRKD3, EPHB6, EPHB1, CAMK2G, FGFR3, TNNI3K, GSK3B, CSNK2A2, DAPK2, STK11, AURKB, PRKD1, TNIK, MAPK7, MAPK9, FGR, CDK2, PIP5K1A, ACVR1, FRK, EPHA5, MINK1, BUB1, BLK, DDR1, CSK, PDPK1, DYRK1A, MAP3K19, EPHB3, CSNK1A1L, TXK, PIM1, IRAK3, CAMK1G, KDR, ACVRL1, PKN2, HUNK, ACVR2B, PIP5K1C, MAPK1, MUSK, FYN, MAP3K1, MAP3K15, ALK, GRK4, PLK2, MARK4, MAP4K2, PIK3CD, SRPK1, NEK10, LYN, EIF2AK1, MARK2, MKNK2, CDK7, ULK3, STK33, NEK11, STK32B, MAP4K1, ABL2, MYO3A, MAP2K6, LCK, GAK, HIPK4, BMPR2, LIMK1, PDGFRB, AXL, LATS1, PKN1, EPHA1, RIOK1, MAPK15, CDKL1, TGFBR1, ACVR2A, NEK4, RPS6KB1, CDKL3, AURKA, ULK1, CDK13, CLK4, MAP2K4, TEC, FGFR1, PRKG1, PIP4K2C, STK32A, NTRK2, MAP3K10, TESK1, GRK1, PAK1, NEK5, CDC42BPB, NTRK3, CILK1, TAOK3, SYK, NTRK1, BRSK2, PAK3, NEK9, STK35, CSF1R, CHUK, MERTK, CDK5, HIPK1, PAK5, ANKK1, SBK1, CAMK2B, CSNK1D, CSNK1A1, MST1R, OSR1, BMP2K, RIOK3, PIK3C2B, EGFR, NEK7, SGK3, TAOK2, BRSK1, PLK1, TIE1, PI4KB, GSK3A, MAP2K7, STK32C, WEE1, STK3, CSNK1G1, TBK1, MTOR, EPHA4, WEE2, IRAK4, CDKL5, MAP2K1, PIM3, CAMK1D, CLK3, ULK2, SGK2, CDK4, EPHA2, GRK2, CDK18, FGFR2, DYRK2, TLK1, MAP4K5, HCK, STK25, MAP2K2, TTK, ERBB3, MARK1, PIK3CB, MATK, CDK17, INSRR, MAP3K5, HIPK2, IKBKB, TYRO3, BRAF, LRRK2, LATS2, FES, MAP4K3, MAPKAPK2, EPHA6, TSSK3, WNK1, CSNK1G2, TNK1, PRKCE, CAMK1, NEK1, DAPK3, PRKG2, PRKCQ, MAP3K20, ROCK2, MAP3K9, DMPK, HASPIN, COQ8A, CDK3, ERBB2, EIF2AK2, ROCK1, BMPR1B, AKT2, CHEK2, STK17B, BMX, CDK14, FLT1, DCLK2, PRKX, MAP3K2, PTK2, PLK3, CDC42BPA, DYRK1B, KIT, MYO3B, TNK2, PRKCI, AKT1, ROS1, PIK3C2G, IKBKE, DAPK1, ERBB4, TEK, DCLK3, STK24, RIPK4, PIK3CA, MET, GRK3, TRPM6, RAF1, NEK2, MAPK3, ACVR1B, CASK, PRKCD, WNK2, CDK16, CLK2, MST1, EPHA7, IRAK1, NEK6, STK36, CSNK2A1, MAP3K11, PLK4, RIPK1, PAK6, PIK3CG, MAP4K4, CAMK4, CAMK2D, PIKFYVE, BMPR1A, NLK, PRKCH, CDK8, SRC, MAP3K13, MYLK, SNRK, CIT, BTK, SGK1, TAOK1, CDK9, PDGFRA, RIPK2, MAPK10, GRK7, MAP3K4, DSTYK, NEK3, PTK6, DDR2, MAK, LIMK2, MAPK8, DCLK1, FLT4, SLK, CDC42BPG, ZAP70, AURKC, SRMS, STK38L, CAMK2A, STK16, PTK2B, SIK3, TLK2, MARK3, STK26, CAMKK2, FLT3, PIM2, MAP2K5, STK10, TSSK1B, CDK11A, MAP3K6, EPHA3, PIP4K2B, AKT3, MELK, EPHB4, FER, MAPKAPK5, IGF1R, FGFR4, CAMKK1, PHKG1, WNK4, STK17A, EPHB2, HIPK3, CSNK1E, WNK3, CLK1, RET, PIK3C3, MYLK2, MKNK1, CSNK1G3, SRPK3, NIM1K, TGFBR2, EPHA8, PHKG2, PKMYT1, PAK2, RIOK2, AAK1, PRKD2, MYLK4, SIK2, CHEK1, MAP2K3, VRK2, CDKL2, SRPK2, NUAK1, NUAK2, ITK, ERN1, CDK15, PAK4, MAST1, MAP3K3, STK39, COQ8B, INSR

Column: ccr-24-3833_supplementary_tables1_suppts1.xlsx-Table_2_-_kinomescan-Unnamed_3
Genes (389): MAP3K6, JAK3, NEK9, MAP3K4, EPHB3, PIM3, EGFR, WNK2, PRKAA2, CDC42BPB, VRK2, CDKL5, ULK1, STK10, MAPK14, GRK4, CDC42BPG, CDK19, CDKL1, PRKACA, SGK1, NEK5, MAP3K15, PIK3CG, PAK1, IRAK1, BUB1, PRKD3, HCK, CASK, STK36, CAMK2D, COQ8B, PIK3CA, NEK10, TXK, STK24, DAPK2, MST1R, PAK3, BMP2K, BRSK2, MELK, WNK4, PAK2, STK4, STK32B, TAOK2, GRK7, INSR, PAK6, STK16, ITK, RPS6KB1, CDK15, MAPK6, MYLK, SGK3, AXL, STK32A, MAP2K3, STK11, MAPK7, PKMYT1, PIK3CB, IRAK4, TEK, SRC, FES, PIK3C2G, HUNK, CAMK2G, ACVR2A, RAF1, CSNK2A2, DCLK1, NEK11, MAP2K6, CSNK1A1L, TLK2, STK32C, DDR2, MAPKAPK5, PI4KB, MAP2K2, DCLK3, MARK2, EPHA4, MARK1, PLK4, BMX, MAPK13, STK17A, CDC42BPA, CDK11B, NEK2, ABL1, CHEK1, TAOK1, WNK3, SGK2, STK35, ERBB2, CILK1, MARK4, OXSR1, ULK2, BMPR2, PHKG1, BMPR1A, LCK, FLT3, PNCK, DYRK1B, DCLK2, HIPK1, MAP3K12, MAP4K2, PDGFRB, RIOK1, GRK3, MAPK8, NTRK2, CLK4, PRKCQ, MAPK10, MAP3K10, SBK1, CDK16, CDK2, LTK, TNK1, CAMK1, CAMK4, DDR1, MAPK4, MAP2K7, TNNI3K, PTK2, CDK3, SRPK1, MAP3K9, MAP3K19, YES1, EPHA8, FGR, PIK3CD, NEK6, KIT, WNK1, MYLK4, STK17B, PKN2, LIMK1, LATS1, SIK1, EIF2AK2, CDK8, CLK3, ABL2, MYLK3, BRSK1, PIP4K2B, MAPK12, GSK3B, MAP2K5, MAP3K20, TSSK1B, DSTYK, MAP3K14, CAMK2B, PAK4, CSNK2A1, AURKB, CAMK1G, MAK, KDR, NEK7, AURKC, RPS6KA4, TLK1, MAP3K1, STK33, BRAF, LYN, MAP3K2, EPHA3, RPS6KA3, AAK1, DMPK, MAP2K4, MARK3, CSNK1G2, TESK1, DYRK2, PIM2, ALK, FGFR4, FGFR2, TTK, TYK2, MAP3K7, IKBKB, SRMS, CDK11A, PIK3C3, HASPIN, PRKD2, EPHB1, TNIK, RIPK1, MAPK9, WEE2, MATK, ERN1, NUAK1, CSNK1G3, AKT1, MINK1, PRKAA1, LRRK2, INSRR, NLK, FER, MET, MUSK, ULK3, CDKL2, MYO3B, HIPK3, PTK6, NEK4, STK38, GRK2, HIPK4, MAPK3, TYRO3, PIK3C2B, GSK3A, ANKK1, EPHA5, TGFBR1, CIT, FLT1, IKBKE, CAMKK1, MAP3K13, PIKFYVE, LATS2, MYO3A, RPS6KA5, SLK, STK39, PRKCH, GAK, MAP4K3, EPHB4, PRKX, IGF1R, PLK3, MTOR, MAP3K3, CHEK2, CAMKK2, RIOK2, EIF2AK4, NTRK3, PIP4K2C, ACVR1B, FRK, STK38L, CSNK1D, EPHA2, PRKACB, ACVRL1, DAPK3, ACVR2B, MAPK1, TAOK3, RIPK2, TEC, AKT2, EPHA1, MAP3K5, TRPM6, PIP5K1A, CDK18, ZAP70, FGFR3, MKNK2, MAP3K11, FLT4, PAK5, PRKG2, NTRK1, BMPR1B, PRKCI, AURKA, CLK1, ROCK1, STK25, BLK, RET, DYRK1A, ROCK2, CSF1R, PDPK1, LIMK2, CLK2, MAP4K5, BTK, PTK2B, AKT3, NEK1, STK26, CSNK1G1, CDK5, CDKL3, SRPK3, RPS6KA6, EPHB6, SIK2, SRPK2, TSSK3, ROS1, MKNK1, TGFBR2, TBK1, CHUK, HIPK2, CAMK1D, MAP4K4, TNK2, STK3, MAPK15, IRAK3, CDK7, NUAK2, PKN1, TIE1, SNRK, JAK2, RPS6KA2, PRKD1, PLK2, ERBB3, CDK17, WEE1, PIM1, MERTK, PRKCD, PIP5K1C, PDGFRA, PRKCE, CDK13, RIOK3, FYN, MAP4K1, NEK3, CAMK2A, SYK, EIF2AK1, ERBB4, FGFR1, PLK1, RIPK4, PHKG2, MAST1, MYLK2, JAK1, CDK9, MAP2K1, RPS6KA1, COQ8A, CDK14, EPHA7, CSNK1E, EPHB2, MAPKAPK2, CSK, GRK1, CDK4, PRKG1, PRP4K, DAPK1, ACVR1, MAPK11, CSNK1A1, EPHA6

Column: ccr-24-3833_supplementary_tables1_suppts1.xlsx-Table_2_-_kinomescan-STX-721_KdELECT_dose-response_from_KinomeScan_hits
Genes (8): ERBB4, NLK, ERBB2, MAPK9, CIT, MAPK8, MAPK10, BUB1
